Paper: PMC12522290 (part 2 of 3)
Source: Rummagene, which extracts columns of genes from supplementary tables. Genes are given as human symbols even where the study used another organism, and not in the table's order.

Column: 12916_2025_4392_MOESM6_ESM.xls-Comparison_2-Unnamed_0
Genes (1415): EEF1A1 MT-ND5 S100A9 ABCA1 HSPA8 CDKN1A RAMP1 NDUFB7 EMC2 RPL26 PRELID1 NDUFB5 TNFSF15 ARID1B DAP3 ELK4 PDLIM4 TNS4 HOOK3 MRPL4 SNRPF ELF3 ZNF593 COXFA4 ISCU ATP5MG UBA52 EPSTI1 SRSF11 ARF1 ITGB8 RAI14 CAST APP FBXO32 HSPE1 FBLN2 RRAD LMNA S100A6 RPL24 UQCRB TIPARP INPP1 FERMT1 NT5DC1 EIF4G2 LMAN2 HSPD1 RPS27A ACADVL COX7B VDAC3 TINAGL1 CNN3 PHF3 AKAP9 SNX17 PSMD1 RBPJ A2ML1 HSPA5 C2CD4B HLA-A MICOS13 TIMMDC1 IFITM1 TNFRSF21 POLR2E RPS2 NDUFB8 BDP1 UPK3B C12orf75 BOP1 TBCB SAP18 KRABD1 RASIP1 BCAM FDPS SLC25A6 MIDN RPL5 DMAC1 PKDCC STAP2 OGA NSD2 STAG1 MRPL11 SCPEP1 BRK1 ALKBH7 EXOC3L4 DLD ACO2 PPIE TUFM RIGI PHB1 ARC SMAD3 SLC52A2 ARPC4 ZRANB2 ARGLU1 KRT14 STUB1 TENM2 CALN1 JUNB SREK1 RIF1 POLR2L CALR RGS16 COXFA4L3 ALDH9A1 ANK3 AAMP TNFAIP6 RPL4 CKS2 HLA-DPB1 SEC11C SYNE2 GAS1 BRWD1 HSP90AB1 NUFIP2 SRA1 PLPP3 MGMT RBBP4 DSP COX6C BLVRB ATP5F1D GGCT NME3 SPAG7 GAREM1 RPL15 ANXA7 POLE4 PIH1D1 PSMC3 PTGS2 MAGOH ZNF414 CD151 GSTO1 RPL32 MMP19 QDPR PARP10 ADRB2 IFIT1 HOPX DUSP2 YIF1A ESD ZBTB20 MXD1 RANBP1 DDOST AREG CYP7B1 RPS6 HEXIM1 SURF2 UQCRC1 PKM CHCHD2 CCDC186 CDC123 NDUFA8 VMP1 LCN2 LSM2 CCN1 NPM1 NPEPPS CD83 LAMTOR5 CLINT1 PSMA4 ZNF891 COX5A RAN LSAMP TSPO IFITM3 HSD17B10 RPS10 RPS3A CCNB2 PSMB2 NDUFB11 PCBD1 NPB DHRS4 PDLIM5 LY6D CYP2E1 CCT8 UQCR10 RHCG PHGDH IFI35 NDUFA13 NCOA2 MT1X CLGN RUNX1 PSMA5 PSMD13 PTGES ANKRD36B RPL12 ZGRF1 OSR2 PYCARD ATP5F1C SEC61B PLRG1 PIR NINJ1 NPPC HLA-C RNH1 TPPP3 ABI2 SFPQ AP2S1 DENND2C UQCRH KAZN NDUFA12 RPN2 FHL2 PPID ANKRD36C HSPA6 IFI44 HMBOX1 HLA-DQA1 PEBP1 DSTN JAGN1 PFKL TALDO1 KRT15 NDUFS8 VRK2 FAU MBP MRPL47 CRELD2 EEF1B2 CPEB4 TMEM205 PSMA2 TNFSF9 RPL28 TNFAIP8 ARL3 ATRAID TMSB10 RPS19BP1 NSD3 UCHL3 ID1 MRPL24 MRPL54 FDCSP RBM47 ALDH2 SPINK5 NLRP1 IFNGR2 TOMM40 ACTB NMI CST3 PER2 C8orf82 TNFRSF10B KREMEN2 NDUFA3 VCAM1 CTNND1 TACC2 HCAR2 HLA-DQB1 COX7A2 CXCL8 DRAP1 GADD45B BEX3 ATP5MC3 SCAF11 GPR137 FUS HLA-DRB5 AKR7A2 RPL36 S100A8 VEGFA LAPTM4B SLIRP CSTB NDUFB9 PRDX2 IDH3G SRSF9 PLAAT4 ATP5MF ADGRF1 UQCR11 TUBB2A PPIF DCTPP1 RAB34 PRDX3 JPT1 RPL39L CLNS1A TRMT9B IER2 TTC3 CXCL10 LDHB DERL3 PRRX1 NME1 ARFGEF1 BANF1 PURA DCTN3 SNCG IKBKE TEX15 FGF2 PKN2 TXNL1 ZNF638 PCM1 RPL35 EIF3I TDRP DHRS4L2 EXOSC7 ATXN7L3B LSM7 CCDC28B FADS1 SHISA5 PRDX1 TUBA1B RRAS ARIH1 CLTA LARP6 TNF ITPA CYP2S1 PSMD14 TCP1 MKI67 UBL3 XRCC2 NKTR DDT MT2A H4C3 CCT6A RPL19 GYPC BRCA2 CNBP TRMT112 IGF2BP3 LBHD2 HLA-DRB1 OGFRL1 CAPN1 SUMO3 S100A10 RPS19 ING1 NAXE PSMG2 WSB1 CLIP1 PARM1 TAX1BP3 SLC33A2 PSMB1 PSMA7 RPL7A HEBP2 ZNF451 UBE2H HSPA1A TMEM258 FNIP1 GFUS ECH1 DNAJA1 ATP5PF IQGAP1 TUBB2B PNRC1 CALML5 JMJD1C PUF60 IKBKB STING1 PAWR TEN1 MSN OAZ1 PSMD6 RBM39 TMX2 EXOSC4 EXOSC5 CLDN1 TMOD3 PARP9 RELB PCNA RPS20 METTL5 MINDY2 CHCHD10 SULT1E1 YTHDC1 DNPEP CTSZ ATP6AP2 BSG CALM1 PIM1 MYL6 RPA2 ABRACL MRPL14 ZBTB10 CREBZF PURB RPL27 SDC4 KRT19 HPRT1 GOLGA4 KRT10 FABP5 RBM5 IRF1 NIT2 SOCS3 ZNF33A SLC35E3 DRC9 ERBB3 FKBP5 C8G EPHX2 GHITM ATOSA EBNA1BP2 CMYA5 NUDT14 NHLRC2 PNISR IL13RA1 CD200 SLC5A3 YBX1 EGR2 IL1RN SLC25A11 PDIA3 CXCL1 GABRE SOD1 ENO1 RFC2 ALDH7A1 CD320 MCRIP2 MTURN HES2 COPS5 PTP4A2 SELENOH ODC1 FOS FGFR2 ETV7 HLA-F PLAC8 CCT5 NDUFS4 RAB11FIP1 NHP2 RTRAF NET1 SNRNP40 AGRN BID RPS26 PAXX NDUFC2 PSMG1 SF3B6 MRFAP1 PSMD7 RAD23A ID4 RPL13 HNRNPH1 PRDM2 PSMD8 JUN DHFR ATP5IF1 HADHB ANKLE2 VPS37B CAPZB COPZ1 GPI SDHD HNRNPF DNPH1 NDUFS7 SLC38A2 CD74 TACSTD2 RPL10A COA1 CYCS IFI27L2 PPIH PSMA3 MRPS7 NDUFB3 ARPC2 NSFL1C MT-ND6 MRPL40 MAF GTF3A COL18A1 SDF4 KRT13 HLA-DPA1 UFD1 GDI2 DBI HSPA1B ILF2 HLA-E ARK2C BRCA1 POLD2 ZBED5 C1S RSRP1 B3GNT5 RPL29 IFIH1 GLRX3 RPS12 NTRK2 GSTA4 RPS24 RPL35A ATP5F1A RACK1 ATP5PO PNN GTF2I MX1 CEBPD APOBEC3A DUSP1 RTCB CCT4 COX14 NDUFA6 KLF10 PTGES2 ATP5PB XAF1 PSMC2 TMEM179B RGS12 THOC7 FAM133B COL17A1 RPL30 PYDC1 PFKFB3 HLA-DRA RRP1 ATP5F1B APOE RPL41 DNAJA4 MAP2K2 RALGDS HELLS HIBCH LAMTOR4 EDN2 DNAH6 APRT PTGES3 MYO10 GEM PSMG3 C21orf58 ANXA1 RARRES2 ALYREF ARF4 RASSF4 CISD1 UCHL1 BAD RPS4X GUK1 NFE2L3 SRM HP1BP3 IVNS1ABP HMGN3 JUP PGAM1 CLPTM1 C3orf52 PIAS2 FIBP ZBTB43 LGALS1 EIF2AK2 MRPL3 MRPS26 RPS13 TRAPPC1 NDUFS6 NR4A1 ECHS1 PDLIM3 EIF3E SKIL COX8A MIB2 WDR18 PGLS MRPS6 RBM12B SPEN RNPC3 BMP2 HGSNAT FTL NDUFA9 PLAUR SOX9 UBD RPL9 IRAK1 IL27RA COX6A1 LENG8 FDFT1 MAF1 HECTD1 ARPC1B AHNAK2 ALCAM PARP14 RPL23A PSMA1 TP53 KLF4 CKB RBM33 NDUFS2 RB1CC1 GPR15LG DDX3X IFNGR1 TRIM22 UFM1 UBE2E3 PAXBP1 ANP32A HAPLN3 ADD3 CDKN2C SRP14 RPL8 RPS14 MRPL51 SDR16C5 CAPG CCNI NUDC PDE4DIP SNRPD1 RNASEH2C SUB1 AHSA1 SPRR3 XRCC6 RPS15 HNRNPA1 C6orf132 CUEDC2 CLDN4 PFN1 KRT7 TSC22D3 TMEM70 TAGLN2 KRT17 PPIA SNRPB LRRFIP1 TKT VPS29 GRHPR MRPL27 ABCC5 TRABD2A ZNF791 ASS1 CDK13 LGALS9 LCP1 COMT SLK POLD1 TRA2B SLC25A3 IDH1 COPS6 ZNF428 PPP1R15A TIMP1 IL6 PDE4B SOWAHC IL32 CNFN GGA2 SRRM2 NDUFS5 EIF6 LHPP NAMPT MEIS1 TMC8 IFT43 AURKAIP1 PRDX4 BCL2L11 FH NQO1 MTCH2 IFI27 WEE1 DDIT4 CDK4 COX7C CDC20 LIFR LAMP1 CHMP2A IER5 CUTA OLA1 ZNF33B MRPL21 PPA1 RND3 ELOC NDUFV2 STAR SMDT1 RUVBL2 CFL1 RPS4Y1 EIF5A TMED9 NRBP2 ARPC3 RUVBL1 SMG1 SPINT2 RPL27A CCL5 PSMB9 MCTS1 AHCY FAAP20 FABP6 ANGPTL4 GALNT11 THBD MT-ND2 YWHAZ TLE4 SP1 CHCHD6 PIN1 TGS1 NDUFS3 MRPS18C CREBRF CCNL2 FLNB SSNA1 REX1BD SEC61G DUT COPE TMEM165 ATXN10 APOBEC3G ATP5MK ARL6IP4 HCAR3 MT-CYB TXN2 RAC1 EHF MTX2 SNRPE RPLP1 TK1 BAIAP2 LYPD3 C1orf122 UQCC2 PCF11 IER3 ALDH3A1 MDH2 NACA FOXQ1 ANAPC16 RBM41 PNRC2 CALD1 PMF1 RECQL4 NIFK OASL MAPK6 SF3B5 GAPDH ZNF37A NDUFA11 IDH2 DEPP1 LIMA1 KAT6A WDR83OS TENT5C PRDX5 PSMB7 SLC38A1 HINT1 CXCL16 CCT3 SERPINB2 TJP1 TRIP6 SOX14 GPAA1 OVOL1 COMMD5 CTSS MRPS33 ZFC3H1 USP53 C1QBP BLVRA ZNRD2 NDUFAB1 SLPI SLC35A3 MRPS23 GPRC5A HMGCS1 SYNGR2 CTSV CSRP2 CTSB EPHA2 TESC NEDD8 PARK7 CCNB1 SHARPIN RFXANK SPIB ATP5MC1 HNRNPU OCIAD1 MRPS15 IFT54 TMEM14A DYRK1A DYNLT1 TINCR NRARP CCL20 HSP90B1 FXYD3 NECTIN4 KRT6A KRT5 PSMD11 SPCS1 RHOV CENPF VSNL1 MRPS18B CCND2 ABHD5 OGT FKBP1A FBXW5 TIMM17B COX6B1 VPS28 SLC7A2 ATP5PD CBR1 PGK1 ATF3 TUBA1C CCT7 IDS TAP1 PEF1 BUD31 WASHC3 PSMB6 KRT18 PHPT1 LAP3 PMVK MRPL15 MIF ZNF511 IFI44L LRPAP1 RPS9 DTYMK UBE2L6 PRPS2 GADD45G NCOA7 MRPS34 TPM4 MYC MT-CO3 WDFY2 ARFRP1 RPSA TNFAIP2 CHLSN PSMB8 RBX1 SSB RBCK1 PSMF1 NDUFA2 CDKN2A CAV2 NDUFB6 SUN1 PSMD2 SELENOM ADH5 PGAP1 MRPS9 CYC1 MAP3K2 SRSF4 ACAT2 PSMC5 GRAMD1A WFDC2 HSP90AA1 ERI3 POMP SF1 BCL6 UBN2 THEM6 AGO2 SSR4 TNFRSF14 UQCRQ UBE2S PSMB4 DDX17 RPL14 CIMAP1B FKBP3 ATP5MC2 MDM2 MRPS10 PLEC LRP10 SH3BGRL MIS18BP1 FBXL15 JOSD2 AP1S1 SRGAP3 MRPL13 TXNL4A KLHL24 IL1R2 KANSL1 PITX1 MRNIP NCF4 PERP AQP3 CDKN2B TMPRSS4 ZNF440 FARSA DSC3 COX7A2L TPM1 SERPINB5 NDUFAF3 NDUFB10 CBX5 MT-ATP6 CD55 LSM4 ECE1 RPL26L1 BEX2 TRAPPC6A DOHH KHDC4 KRT16 PPIC SHROOM3 RIOK3 ATP5ME TFF3 ATAD5 MRPL20 CHD2 ARRDC3 ZFP36L2 CYBA ANKRD33B PDHB ICAM1 IFI6 PSMD3 GSDMD EIF3G MT-ND3 SON MRPS12 TXNIP GNAS BTF3 AKAP13 CNPY2 BIRC3 RPS15A FLNA IDH3B TRA2A GPT TNFAIP3 TRIM56 SRP9 PPP1R14B IL15 CYP27A1 SUMO2 PHB2 ERO1A TOR1AIP2 SMC5 ZNF207 TUT7 SGK1 MTSS1 EMP1 PKP1 VDAC2 RPL11 CXCL3 ID3 BRD9 ATIC STK3 PSMC4 PDHA1 BRD2 ERH MRPL22 ADIRF RPL18A MCL1 OXR1 CCNL1 DGUOK DCTD ANAPC11 HIKESHI PMAIP1 PHIP OLFM1 SEMA5A MRPS11 ZCCHC8 IMP4 FIS1 APOL1 NUDCD2 EMG1 WDR3 PHLDB2 PDCD5 EBPL GCLM SEM1 RPS7 ZNF292 RPS5 SRSF1 GBP1 TXN LGALS3BP FAM162A EEF1D COQ2 HIGD2A CITED4 COA3 ARL17A TRIM8 DIP2A MALL KLHL21 TXNDC17 TXNDC9 EMP2 UBE2C PSAP SNF8 MPC2 APEX1 MDK PSMC1 SUMO1 ZFAND2A GPBP1 AHNAK ANKRD36 SOD2 SRSF10 RNF145 CLDN5 STMN1 PDIA6 TMPO PDPN DTD1 RNF168 ATOX1 MRPL18 PDCD6 RGS14 CLDN7 RPL21 TAPBP YWHAB SLC39A1 ETFB TAF7 C1R SSBP1 ATP1B1 EIF3D TRAF2 UBE2L3 SUGP2 BST2 DGKH LUC7L3 BUD23 SLC20A1 STRAP ARAP2 IFRD2 TMEM150C LSM3 C6orf141 BEST2 MYG1 MYDGF PPIB NUCB1 HLA-B TFG GPX4 SLC25A5 KREMEN1 ANTKMT LCOR UQCRC2 SERF2 FKBP8 C14orf39 PRDX6 CLK1 BTG1 ICAM4 SUCLG1 PSMD4 ETS2 ASPM SYNPO2 TPI1 KLF5 LMO7 MT-CO1 DNASE2 COX4I1 ARF5 PSMB3 VDAC1 CXCR4 ARF3 COPS3 ETV6 SPAG9 LY6E ADRM1 COX5B PSME1 PSMB5 CDC42EP5 UQCRFS1 ERP29 ISG15 PPP1R3E CEP152 UBB ZKSCAN1 ATP5F1E TM7SF3 TUT4 UBXN7 GPX2 CHMP1B UBE2T YPEL5 PNKD AK2 CD40 NAA38 COL4A2 NDUFAF8 RPS18 MARCKS GRHL1 ASPH MAOA F12 PLGRKT SNRPD2 PDLIM1 AKR1A1 G0S2 ANKRD12 SH3BP5 ABI1 DECR1 RPA3 RAP2B HNRNPM CFLAR SNRPD3 STAT1 CFL2 TPM2 B2M ETFA SERPINF1 ARL4A TOMM22 CD47 PPP4R3A SNRPC N4BP2L2 RPS3 PARVB DAZAP1 MRPS16 PARL ANKRD22 NIPBL USP18 PARP1 POLR2G OSBPL3 HES1 SOCS1 PSME2 MRPS28 SDHB PTAR1 RPS23 RSRC2 IFIT3 NFKBIA CKS1B LSM6 ZNF750 GADD45GIP1 RPL10 MARCKSL1 AFF4 TIMM10 GARIN4 ACAP2 PABPN1 TMEM141 SH2D4A MRTO4 ISOC2 ATP5MJ P4HB KCTD1 ARL6IP5 MDH1 TP53INP1 ASH1L EDF1 TYMP SURF1 NDUFV1 MT-ND1 HINT2 SAA1 GOLGB1 NDUFA1 RPL18 MYL12B PRMT1 ATAD2 IMPDH2 UBE2M HTATIP2 RPL3 GET3 STOML2 C1QTNF1 SELENOF EIF3K CD8B2 CPE MICOS10 CXCL2 MOXD1 RESF1 CBR3 RNF150 TUBB NAA10 ARHGAP5 SETD2 UBC FNBP4 RDH10 TIMM13 EZR SNU13 ARHGAP29 IGFBP2 LCORL OAT TMT1A MRPL12 LAMB3 IRF2BP2 EPM2AIP1 SNRPG RNF181 FAM174C

Column: 12916_2025_4392_MOESM6_ESM.xls-Comparison_3A-Unnamed_0
Genes (1228): DSG2 LEMD1 TPR PPP1CB EEF2 ARK2C SRGN TPPP3 DNMT1 PCMTD1 EHBP1L1 ECM1 RPSA PROM2 SVIL SOWAHC DEFB1 PSMB9 CHPT1 EMP1 LYPD2 MRPL43 HLA-DRB1 IBA57 DUSP2 APPL1 LYN SORBS2 HCAR2 IL1RN LOX CSTB C12orf57 S100A2 GOLIM4 TSC22D3 ANXA7 KLF4 H1-0 SH3BGRL3 LDAF1 SRSF1 H3-3A DEK RPL11 SERPINB2 NDUFA13 IRS2 TUBA1A COL6A1 MKI67 APOE MUC21 GNAS TMPRSS11D TMPRSS11E LDHB CYB5R1 DNAJA4 SRSF11 SLC2A1 EGR3 SELENOM PCNA THRAP3 IFI27 TAGLN2 CORO1B WNK2 LDLR SP100 DNAJC9 COMMD6 NDUFS2 KRT8 CALM2 CCNI YME1L1 GRHL1 SMCHD1 ATP6V1G1 SNRNP70 TMEM45A TTF2 BLVRA SEC24D CARHSP1 EPN2 AGO2 PRELID1 EHF RPL37A CPE ABCA13 ATP2A2 RRM2 PSMB4 KYNU SINHCAF CREM LGALS1 LMO7 SAMD9 NDUFB3 SFSWAP TAX1BP1 TIMP1 NDE1 TPM4 MAFB HLA-B HELLS MYC RNF19A FGFBP1 CEACAM6 ATP1B1 HLA-DPB1 BAX ANXA1 LTF CXCL1 NTS LMNA RPL39 CXCR4 GLTP LRIG3 IL1B FAM162A ATP5MC2 H2BC5 PSMG2 FST TOMM20 ACTG1 GPNMB MUC1 RPL26 ADGRF1 RPL10A HLA-DQA2 SNRPB GPRC5A HINT1 CCT6A GAS1 PARD6B DTD1 AGPAT5 IER3IP1 TM7SF3 CIMAP1B GNB2 NDUFA3 RPS28 RPL6 BCL2 PABPC4 WDR47 ATP5MK ILF2 SDC4 CSTA APOL1 RPL30 CLCA2 C6orf132 INTS10 SRP9 MTRFR TKT NCK1 TUBA1B CTSZ NPTN SSNA1 PTPN3 COX14 KLF13 DDIT4 NASP PLAGL1 SLBP REL DPYSL2 SFPQ STK3 HIGD1A ACSL3 POLR2K ACBD6 VIM ARLN TMEM33 ETV6 CBX5 OPTN RPLP1 MARCKSL1 PLIN3 ANKRD22 NFKBIZ PLXNB1 MDK TCP1 NCOR1 SEMA3F LIMA1 ZCCHC8 TSC22D1 DAPL1 MAP3K11 UQCRH PDP1 COX17 ANAPC5 TSPAN1 LAMA3 CD24 RPL3 NDUFA9 IFIT3 SRSF9 ADM EIF3E RGCC SMIM19 TYMP RPS20 MAL2 GJB2 NCCRP1 VDAC3 STATH GBP2 LENG8 HES4 CD52 HSPE1 TPM1 CFAP251 FAM89B TMEM259 SEMA4B MYADM CARS1 TUBB4B EIF2AK2 FBL ACAP2 KLF2 IKBKE IRX2 DDX46 SMC3 GBP1 EZR HDGF SPATS2 PRSS22 DDX21 RPL17 ZG16B ARL5B NBEAL1 CD63 ACKR3 UBXN4 PDCD6IP H1-2 RAP2B INPP1 IGFBP2 CLIC3 ITGB8 BLVRB MTF2 TECR RPS19BP1 ENAH LPP ARF4 COX7C CFI LY6K PCBP2 TSTD1 LPAR6 HEBP2 GIPC1 PDZK1IP1 BLOC1S1 ITGA2 MARCKS EPRS1 ATP10B PDCD5 GPC1 RPAIN NAPA CA12 NDUFB7 ERBIN LAMC2 PCM1 NRARP WDR45B VDAC2 WAC METRN CCDC34 AMTN PLAT TXN ADAM9 GCNT3 RPS9 RHCG OASL TTC9 DYNLT1 SNX18 MSMO1 OAZ1 LBR ATP6V0B GLUL PTGS2 TRIP10 SPIDR BNIP3 NDUFS6 EMP3 PPP1CC TNFAIP2 ENO1 HSPA1B ISG20 HSPA5 RPS5 ANTKMT HS3ST1 UFC1 PSMB2 CHRAC1 HLA-DPA1 TENT5A IRF6 CCNE2 TNFAIP3 ELF3 EIF4A1 RPS14 FOXQ1 TLE5 RAB7A TPD52L1 BCL7A MT-ATP6 TMPRSS11B BROX NR4A1 COX7B MZT2B SBNO2 BZW1 RNF19B DNAJB1 HSPH1 VAMP2 C1QBP ZNF185 MALL TIPARP SH3BGRL BIRC3 SH3PXD2A FOS OTULIN USP31 PTRHD1 LGALS3BP VCAM1 FGD6 CD99 TJP3 CDK1 SDCBP2 ZNF511 UQCR10 ABCA1 EPHA2 PHLDA1 CD164 ATP2B4 ACTB EMC6 RAC1 ZFP36L2 RPS27A CEBPA CSRP2 TRIM29 ASS1 ITGAV YWHAE PRNP SNRPD1 TMSB10 BPGM ATG101 SLC25A3 RNF168 LYZ RBP1 PRDX3 HLA-C NAV2 ITPKC TSPAN6 SEC61A1 NDUFS8 ARID5B VPS29 PPA1 NAA38 CFH CP PITX1 EGLN3 CRYM RPL13A LRP10 ARL4D DNAJB4 MYCBP2 FOSB ABLIM3 RB1CC1 RALBP1 SELENOP PDCD4 MT-ND3 TRIM28 HIF1A PTTG1IP METAP2 BTG1 PKM PLEKHG2 ATP5F1E NAA50 IVNS1ABP DDX24 NENF ARL3 NPC2 ZNF706 LAPTM4A AQP3 TMCO1 IER5 NSD3 SOX2 KRT5 TSPAN14 OST4 KDM6B CIB1 PSMB6 PPM1G HLA-DRA ATP5F1A ACADVL FAM133B SERINC2 EDN2 TRIM2 SOX9 EDF1 CALML3 GJB3 TMTC3 IFITM3 TMEM106C SPRR3 EIF4B UBE2S NXN BIK RPS3A CD83 S100A11 MEAF6 PBX1 HCAR3 TACSTD2 KIF5B DNM1L CXCL17 EPC1 PSME2 IER5L CENPW NUSAP1 EIF3A JUP DUSP1 SNRPF PTK2 DENR CDC42EP5 CEL ATRAID PLS3 RPL27 BUB3 MIA3 EIF4G2 PLSCR1 BBC3 HLA-DQA1 SOCS1 EIF1 NOP56 KRT14 FNBP1 PPP2R1A TNFAIP8 TMEM14C RELB TUBB2B SARAF IL7R TAP1 HADHB ANKRD29 TFRC NIBAN2 JUND CXCL10 SDCBP CHCHD10 DDX5 BBLN MGST1 HM13 COL7A1 IFI44L KCNK1 NOP53 CRIP1 KDSR SMS HIVEP3 HSPA1A CLDN1 HNRNPA2B1 PTGES3 CTSB ANKRD12 C1orf35 MT-ND1 PLEKHF2 FBXO32 GUK1 FUS PLEKHA1 MLLT6 TSC22D4 C3 DSTN KLHL42 FGFR3 RPS27 SF3B6 PRDX5 MGMT DTL PPL RAET1L PARP1 CTNNBIP1 ITGA6 SERBP1 KRT6A SUSD4 FERMT1 MCL1 WFDC2 SELENOT H2AC6 SERPINB13 FAF1 CDC50A RPS13 RPL27A RPL19 KHDRBS1 C1R VPS28 CTNNB1 PRPF38B MRPS2 LMAN1 FOXE1 DHRS3 ERP29 SLC25A11 HSPA6 EVPL MRPL18 TYMS TACC2 ATG9B TM2D2 RAB3IP ARID4B UBB SACK1A PCBD1 LRRFIP2 CTSD CLSTN1 YBX3 ROCK1 RAB11A SLK RAN PRSS8 RPS6 SERPINB5 KIFC3 CAPNS1 RACK1 B4GALT1 RND3 HNRNPA1 PAK2 PSMB8 XRN2 RPS29 PAWR ARL6IP4 S100P SCEL PDLIM1 CD81 STAT1 ALDH2 PDLIM3 ACBD3 C19orf53 PTEN ITGB1BP1 RNASE7 RBM39 TNNT3 COXFA4 ARL1 HMOX1 GOLPH3 RUNX1 PPP2R2A MAP4 OVOL1 ANP32E LY6E KAT6B S100A8 YEATS4 ARHGAP5 COPS3 RPS11 ANAPC16 RBPJ TRIM8 BST2 RNF145 ATP5MJ DEGS1 HNRNPH1 PPIF ZFP36 ACOT11 DSC2 UBXN2A RPS10 NDRG1 RPL21 CEACAM1 RPS24 ATP6V0E1 GNAI3 FXYD3 SLCO4A1 KDELR2 RTCB ARHGAP26 PLAC8 NCOA7 COX6B1 CCL4 PSMA5 RPS3 ARF1 KRT24 LAMTOR4 RAB9A SAT1 ARL4C VWA1 TXNL1 CAVIN1 CIRBP HLA-DRB5 C1QB MTDH CSDE1 PMAIP1 MAP3K8 PPP1R12B IGFBP7 ZNF22 CCDC59 SERP1 RAB5IF TMEM106B CREG1 NDUFC1 ELF1 KRT19 HLA-F DHRS9 FAM3D LAMB3 WDR72 GPR183 ZNF750 SLCO3A1 CD69 EPS8L2 SCAF11 SSR3 MKNK2 RNMT MRPL51 KAT6A B2M METRNL CHI3L1 UQCRQ PLK3 ARPC1A FAM3C IFT25 ING1 STEAP4 ITGB6 USP14 JAK1 AKR1B10 DYNLT3 NPPC UPP1 SLC6A14 H4C3 PARP14 IGF2BP2 FAT2 GSTO1 COL22A1 MIER1 SPTSSA OAT RMND5A ATAD2 NACA MACF1 NT5DC1 SELENOF RBM8A PRKDC EIF4G1 NFE2L3 ABHD5 RBM42 RSRC2 PLCG2 ATP5MC3 SERPINE1 DSC3 BPTF MPZL2 PCBP1 CCND1 NDRG2 RPN1 PLAUR SRSF7 RIPK4 CCT3 PTPRC MPC2 CST6 COL17A1 THOC3 NDUFB8 FAM111B MXI1 RRAD ALDH3A1 TRAPPC1 BLOC1S2 KREMEN2 RPL23 GLS CCNL1 HBEGF LSM5 FLNB IDH2 PPP1R12A KRTCAP3 GADD45B PEBP1 CXCL16 SEC61G SERPINF1 RBM25 SERPINB3 NEDD9 RBFA SH3BP5 TNC RAB11FIP1 PPIA ECHS1 ANKRD33B ATF4 IGFBP3 ITPRIPL2 PFN1 TLE4 P3H2 CDC42EP4 GPCPD1 HLA-DQB1 NFKBIA TALDO1 TMA7 SDC1 UGP2 RPLP0 ZCRB1 P2RY1 DDR1 ID1 ADIRF PSCA B4GALT5 DMKN MAGOH CENPF MT-ND4 EEF1A1 KRT6B CLDN10 KRT15 ACOX1 CCT2 PRSS23 HDLBP ANKRD36C NOLC1 PTPN2 TSPO TMEM41A RPS7 CD59 CCL20 CLEC2B UBE2H MRPS21 DSG3 KDM5A CPEB4 RPS8 PAX9 SMARCA2 CHCHD6 LAPTM5 RPL23A IVL MAB21L4 GEM PTPN13 SRP14 CDC50B CTHRC1 LY6D CALD1 RGS1 ATP5F1B S100A10 HSP90B1 PYCARD RPS4X KRT78 SMAD1 RPL5 CHP1 RPS26 NFKB2 HES1 CSNK2B ADH7 GLUD1 CTNNA1 RPL41 DCTN2 MYO6 PHPT1 AP2M1 TTC14 CCN4 TPM3 NFIA CEACAM5 ACTR3 RRP15 OLFM1 EFHD2 SLC16A1 CYCS ARL6IP1 RAB1A LSM3 RPL12 SOCS3 ERO1A COX7A2L NUCKS1 CNIH4 RPL18A TNF TGS1 PDLIM5 RPL8 NFE2L2 MT-CO3 PRSS27 MUC16 RAMP1 NSL1 ARL4A OSBPL1A KRT80 DUSP6 CLDN4 FBXO2 HSPB1 FABP5 RGS10 CEBPB NAP1L1 RTF1 DRC9 MUC4 NOP10 CLCA4 NFKBID EGR1 BSG KLF6 COXFA4L3 PDLIM4 PGD CD82 RAC3 GLOD4 PA2G4 CAPS MYL12A TMPO GPATCH2 MXD1 SPINT2 TMBIM1 EPS8L1 LCOR TCEA1 PDIA6 JTB RPL35A IDH1 RECQL4 GRN HIVEP1 CLDN5 EIF3D CIAO2B YWHAZ RPS2 NDUFB4 PRRX1 NDUFB5 PRRC2C MIF PRKAR1A NDUFA11 RPL15 TMEM167A CCL5 TPI1 CNOT2 SGK1 GPR87 PRXL2A PTPRF SPTAN1 CEBPD CHMP2A CNN2 USP1 DESI2 RPL13 BCAP31 HLA-DMA CKS1B RLF LMO4 RPL10 RPL18 RAP1B GABRP COX5B ATF3 TPGS2 AMOTL2 LTB KRT13 MSMB HECTD1 MGST3 ELL2 KITLG SERF2 CRYBG1 FLNA IDI1 PAFAH1B1 UQCC2 HIGD2A UBL5 CDKN2A KRT16 ATP5PD MACC1 TSHZ2 NDUFB2 RPL7A FAS MAPKAPK2 WDR43 VEZT LSR UQCRB KRT17 SYT8 PLK2 RPS23 IRF1 RPL7 LGALS7B ANXA2 SLPI CXCL8 P4HB GHITM FNTA ATOSA TTC39C POLR2A NTRK2 S100A9 SPINT1 CCNG2 S100A6 TBCB TRAF2 CXCL2 ARRDC3 KIF20B CTSV SPRR1B FDFT1 IER2 MLF1 IDO1 C8orf82 SERPINB1 LCN2 FABP6 ANKH ATL2 PLEKHA5 CNFN BNIP3L GBP6 HLA-A HLA-E CHD4 SPRR2D MT2A BTNL9 JUN EEF1B2 SAC3D1 NDUFB9 VPS26A NUCLEOLIN S100A4 NPB ELK4 RAB2A ELOB PSMD4 CITED4 TMEM238 TMPRSS11A RPL29 ATP5MG SEM1 CST3 A2ML1 RDH10 UQCR11 ID3 DST SPRR2A OSR2 PPDPF RPL9 CYBA IL1R2 FTH1 CHCHD1 ADSS2 PTMA TNFSF10 MT1X PLXNB2 H2AJ PIK3R1 DDX1 PSMC6 ANKLE2 SLC2A4RG C1S FOXP1 CFL2 WEE1 RAB4A RAD21 COL6A2 CYSRT1 ALDH1A1 TMPRSS2 ACTN4 RBM47 NECTIN2 LRG1 JUNB LYPD3 APP VEGFA CTTN SNCG PFDN5 ICAM1 TRIB1 CD74 TENM2 PPP1R15A PPIC TMBIM6 MDH1 RHOV RPS21 HSP90AB1 MRPL55 C1orf56 ZFP36L1 ADH5 RPL4 SRD5A3 SLC39A1 S100A14 IL27RA ASH1L BAD ZFAND2A S100A12 IL20RB SYNGR2 PTPRK UBAC1 ATP5MF PABPC1 HADHA PRDM2 ODC1 NFIB GADD45G BTG2 UBE2D1 SELENOW RBBP8 IGF1R TMC8 PNRC1 DNAJC15 FKBP1A IARS2 TXNDC17 GSTP1
